Source: Rummagene, which extracts columns of genes from supplementary tables. Genes are given as human symbols even where the study used another organism, and not in the table's order.

Genes (8): RAB25 SLC4A10 FOXP1 ABO EPS15L1 PHETA1 GPBAR1 EBF1
Column: 2357272.f2.xlsx-Table_S1-Unnamed_2; 2357272.f2.xlsx-Table_S2-Unnamed_2; 2357272.f2.xlsx-Table_S3-Unnamed_2

Genes (7): SLC4A10 ABO RAB25 EPS15L1 GPBAR1 EBF1 PHETA1
Column: 2357272.f2.xlsx-Table_S4-Unnamed_2

Genes (12): EPS15L1 IL7R ACOXL EBF1 INAVA DPP4 KNG1 LTA GCG SLC4A10 BAZ1B CCL24
Column: 2357272.f2.xlsx-Table_S8-Unnamed_2

Genes (5): GPBAR1 PHETA1 SPATA31H1 C1orf141 RAB25
Column: 2357272.f2.xlsx-Table_S9-Unnamed_2

Genes (37): FTO DOCK7 SLC4A10 HIF1AN RABEP1 APOC1 BDNF CELSR2 LDLR ILRUN PCSK9 PCSK7 PLEC SH2B1 RMC1 AKAP6 MYRF MED23 GTF2I CELSR3 EHBP1 BANK1 ABO NMU RASA2 HMGCR RPTOR SUGP1 CENPO CCDC92 ABCG5 KCNJ12 ALDH1A2 SEC16B CCDC171 DNAH11 TCF7L2
Column: 2357272.f2.xlsx-Table_S10-Unnamed_2

Genes (43): PLCE1 SUGP1 UMOD SPATA31H1 MLXIPL EDNRA CETP FTO LPL NEU2 ALDH1A2 SH2B3 GUCY1A1 PLPP3 SLC4A10 PLA2G6 CACNB2 APOC1 ZNF664 LSP1 MARK3 ZNF652 DOCK7 PDXDC1 ABO AOC1 INSR FADS2 ARL15 AKR1C4 COL8A1 MSRA RSPO3 JMJD1C NPR3 TNF ATP2B1 DOK7 CAPZA1 MTHFR BUD13 HOXC4 EHMT2
Column: 2357272.f2.xlsx-Table_S11-Unnamed_2

Genes (99): PSMB8 STARD13 PROX1 AOC1 TBL2 IGF2BP2 HNF1A TBC1D22B KCNQ1 NFKB1 FADS2 GRP CTRB2 APOE EIF4G3 FTO SPATA31H1 MPDU1 SEC23IP GCK GLIS3 POC5 EBF1 TET2 MAD1L1 TCF7L2 AKAP6 GPBAR1 TSEN15 ZNF341 ARL15 ARAP1 FAF1 HCN4 TOMM40 PLA2G6 CEP43 ZNF841 NMU PEPD MST1 LPXN ACOXL PDZK1 MYPN ZBTB16 HS6ST3 MSRA CDK8 ACE IL7R GATAD2A FAM13A TRIP11 ABO SPRED2 FAIM2 PABPC4 FSCN3 QPCTL TNF HNF4A TM6SF2 ATF1 FNDC4 HIF1AN BCL2 NEU2 OPRL1 GPSM1 SH3PXD2A SLC30A8 ETFA ZMIZ1 PTPN2 LIN28A MARK3 CCDC92 UVRAG MRAS CTRB1 ZNF664 EPS15L1 MED23 PHETA1 CDKAL1 TENT5C PCSK7 UBE2E2 NDUFAF6 HMGA2 PNPLA3 TAX1BP1 SNAPC4 SLCO1B1 NUDT3 CDK6 SIDT1 POT1
Column: 2357272.f2.xlsx-Table_S22-Unnamed_4; 2357272.f2.xlsx-Table_S23-Unnamed_4; 2357272.f2.xlsx-Table_S24-Unnamed_4; 2357272.f2.xlsx-Table_S25-Unnamed_4

Genes (16): ZC2HC1A EPS15L1 DPP4 RAB25 TMBIM1 SH2B3 ABO SLC4A10 RREB1 XPO7 GCKR FOXP1 NCF4 CCR3 CMC1 EBF1
Column: 2357272.f2.xlsx-Table_S26-Unnamed_2

Paper: PMC12404834
